Paper: PMC13784964
Gene lists read by software from the paper's tables and supplementary files (Rummagene). Names were converted to human gene symbols, whatever the organism studied; row order is not kept.

Column: mmc1.docx-3-Gene
Genes (6): SOX4 PUF60 CDK4 FUBP1 ACTB GAPDH

Column: mmc1.docx-3-Ensembl
Genes (8): CDK4 PUF60 CCND2 FUBP1 ACTB GAPDH MYC SOX4
